Paper: PMC3572906
Source: Rummagene, which extracts columns of genes from supplementary tables. Genes are given as human symbols even where the study used another organism, and not in the table's order.

Column: v1.xml-Table_1-Gene
Genes (5): CXCL10 CXCL8 IL1B IRAK2 NFKB1
